Paper: PMC11072975
Source: Rummagene, which extracts columns of genes from supplementary tables. Genes are given as human symbols even where the study used another organism, and not in the table's order.

Column: fgene-15-1384094.nxml-TABLE_2-Gene
Genes (5): USH1G PCDH15 MYO7A USH2A CDH23

Column: Table2.DOCX-0-Gene
Genes (21): SLC19A2 NAGLU SLC29A3 BTK ABHD5 MAPRE2 SLC26A4 USH2A SPG11 MYO7A MT-CO2 USH1G FDXR USH1C HGSNAT PCDH15 ATP6V1B1 EDNRB ALMS1 ADGRV1 PAX3
